Paper: PMC12828701
Gene lists read by software from the paper's tables and supplementary files (Rummagene). Names were converted to human gene symbols, whatever the organism studied; row order is not kept.

Column: tpaf151.nxml-Table_1-Unnamed_0
Genes (5): ABR, SRL, SLA, LMNA, REN
